Paper: PMC12508358
Gene lists read by software from the paper's tables and supplementary files (Rummagene). Names were converted to human gene symbols, whatever the organism studied; row order is not kept.

Column: 12672_2025_Article_3565.nxml-Table_1-PP4
Genes (12): ARFRP1, DCAF4, FNDC11, GMEB2, IRF5, NUMB, RTEL1, SH3PXD2A, STMN3, STN1, TPD52L2, ZBTB46

Column: 12672_2025_Article_3565.nxml-Table_1-Unnamed_9
Genes (8): ARFRP1, FNDC11, GMEB2, SH3PXD2A, SLC2A4RG, STMN3, STN1, TNPO3
